Paper: PMC7932926
Source: Rummagene, which extracts columns of genes from supplementary tables. Genes are given as human symbols even where the study used another organism, and not in the table's order.

Column: 41388_2020_1579_MOESM8_ESM.doc-0-Primer
Caption: lines. The primers of qRT-PCR used in this study were listed in Supplementary Table **S7**  Supplementary Table S7
Genes (9): NOTCH2, HES1, NOTCH1, B2M, NOTCH3, POU5F1, HEY1, NANOG, NOTCH4

Column: 41388_2020_1579_MOESM5_ESM.xlsx-siNOTCH3-1_vs_siScramble-Gene_Symbol
Caption: to comprehensively unravel differentially expressed genes after NOTCH3 knockdown or miR-491-5p/miR-875-5p overexpression (Supplementary Table **S4**)  Supplementary Table S4
Genes (51): TOR1AIP1, ID3, ENPP4, THOP1, COPS7A, CLDN1, WEE1, ID2, CLSTN1, FAM234B, ALCAM, RNF38, BTF3L4, UBN1, SEC23B, CNTNAP1, CRLF3, LRRFIP1, TIMM44, LIMS1, RAC3, KIF1B, BBS7, BMPR2, GPC4, CROT, TPT1, TC2N, MKNK2, SSB, CDC50A, B4GALT5, SOAT1, TNFRSF21, DESI2, ZMAT3, CAMSAP1, PPP1R12B, MCM10, TRIP13, DICER1, TMTC3, CBFB, ARHGAP19, BLCAP, NOTCH3, UBASH3B, ATP6V1G1, PRNP, TAF15, PABPC4

Column: 41388_2020_1579_MOESM5_ESM.xlsx-siNOTCH3-2_vs_siScramble-Gene_Symbol
Caption: to comprehensively unravel differentially expressed genes after NOTCH3 knockdown or miR-491-5p/miR-875-5p overexpression (Supplementary Table **S4**)  Supplementary Table S4
Genes (79): TIMP2, PRNP, NOTCH3, CCNF, SS18, CDC25B, ERMP1, BMPR2, NFE2, IDH3B, MAP4K4, UBASH3B, TMX3, PHLDB2, ARL1, CADM1, IGFBP5, TAF2, ENPP4, LPIN1, PITPNB, DDR1, ARL2BP, PPP1R11, DNAJB6, GRAMD2B, GLRX5, UBA5, PGM2L1, EHBP1L1, RERE, SH3BGRL, SBDS, CLIP2, CROT, NAB1, SWAP70, DESI2, COQ2, RYK, ABHD3, MFAP1, LCP1, MATN2, GBP1, KNOP1, LIPA, FGFRL1, CALU, CERS6, SERF1B, TWF1, NMI, DDAH1, LRWD1, TP53INP1, ALDH5A1, CRLF3, SRF, PUDP, HMOX1, HMGB3, MAPKAP1, MPC2, RELB, PHF20L1, UAP1, TXNRD1, FCHSD2, SPDEF, CALM3, ELMOD2, SERINC1, RAB11FIP2, OGA, HAPLN3, CLDN18, STK35, TPT1

Column: 41388_2020_1579_MOESM5_ESM.xlsx-miR-491-5p_vs_negative_control-Gene_Symbol
Caption: to comprehensively unravel differentially expressed genes after NOTCH3 knockdown or miR-491-5p/miR-875-5p overexpression (Supplementary Table **S4**)  Supplementary Table S4
Genes (1322): TNFRSF21, FOS, TTPAL, OAT, CAB39, CCL5, CRISPLD2, DHRS11, MSL3, BTBD2, ASB13, DFFB, LARS2, CES2, SPRYD3, ARHGEF7, ELK4, PIMREG, FKRP, ACER3, PATL1, PTPN23, MAPKAP1, CCDC9B, ISL1, ZBTB34, NUDT14, IFIT1, BCL2L1, THAP6, RPS23, DCAF7, MICB, PIEZO1, RTCA, PLEKHS1, EEF1AKMT3, NKD1, PLPP3, STEAP3, RAC1, NUDT6, LYPLA2, TNFRSF10B, SLC35B2, NHLRC3, PARVA, RAPGEF1, ADAM9, BCL2L2, RBMS1, RPS6KB1, PSG3, TXLNG, VRK1, TXNRD1, UBE2D2, PSG2, FUT4, ST6GALNAC6, PPP4C, ST7, ELOVL1, PLD3, DNMT3B, FAM217B, ANXA8L1, PRRG1, IPO11, STAP2, MDK, RNF14, ESRRG, POLR3G, ZMYM4, TINAGL1, TNS4, LRRC61, GUCD1, GLOD4, MICA, KCNH6, OLFM4, SFXN1, NYNRIN, AXIN2, MSMB, CAPRIN1, DAZAP2, IQGAP2, NFE2, ADISSP, CAPN1, SLCO2A1, RRAS, ERI3, GJB3, UBR1, ETF1, GLS, SLN, UBE2O, LNPK, SELENOT, EIF4EBP2, SACK1H, F11R, CDK6, ARHGEF18, NCKIPSD, ARL6IP6, KLHL8, GTSE1, MLF2, DUS1L, GAS2L1, CERK, NAV2, OLFML3, HEATR3, VPS13A, ITM2B, NT5DC3, HNRNPUL1, PTPRO, KRT13, ZMAT3, PUSL1, FAM156B, REEP5, SETD9, E2F5, DEDD, ITGA6, PPT1, IGFBP5, LEMD3, RDH5, RAB43, PBX2, ARHGAP1, COX20, ARF3, NFIB, IFIT3, TOR1AIP1, PRSS23, IRF7, ANKRD37, SLC68A1, NEMP2, ZYX, SAP30BP, TSPO, PCNX3, RAB25, UBTD1, PLXNA1, RAB22A, IL18, NMT1, SLC2A1, POU2F1, TMED4, ATG14, TUBGCP5, TMEM52B, SERINC2, ZDHHC3, BMP1, PELI2, CPEB4, GYS1, DHX58, PRR14L, SPRYD4, UBE2L6, ABCA7, ISG15, GOLGA3, AGPAT5, NDC1, RSU1, OSBPL9, TMT1B, SOWAHC, NUP35, PRRG2, NECTIN1, GAN, ITPK1, LEPROTL1, GNB5, NUTF2, NUCLEOLIN, OAF, AFMID, CENPT, NCEH1, MYO9B, MYRF, CYTH2, ST3GAL5, GASK1B, RNF213, EGFR, NR6A1, CSNK2A1, ANXA7, CCN2, KLK6, CYB5R4, COBL, POP1, WDR82, ERLIN1, CD151, NEK2, GTF3C3, ARAP3, MSX2, RERE, DPY19L4, SYT15, KHDRBS1, ING4, UMPS, PRRC2C, COPZ1, BAMBI, NCAPD2, STAT3, MIMS2, PEX7, PLEKHA4, ARIH2, UBE2J1, FBXO33, AKIP1, FXR1, MT1A, SDR39U1, NOP16, ALOX5AP, MYADM, AGPAT1, AP1S2, ASB6, OPN3, PPP1CB, UBE2V2, ARL8B, BMP2, TIMP2, SAR1B, UBR7, HSD17B2, DIABLO, SP2, KBTBD8, ARL14EP, YRDC, CDK10, CTTN, DHCR7, GFUS, ZNF207, RAB40B, ODAM, NDRG1, CST1, PFN1, SPC24, TSHZ1, ITSN1, ATG10, HCFC1R1, SCEL, CYP1A1, GPX5, DDAH2, CPEB3, ICMT, PPP2R5D, CRTC3, SDHAF4, SH3KBP1, RCOR3, EIF2S1, TBC1D13, CDK19, FAM241A, DCUN1D4, KPNA2, PSG4, CCDC68, IGIP, RAF1, MMP24, MAPK6, PHLDA1, NAGPA, POMT2, SRRD, PGAP3, NIN, CCN1, TOMM40L, HPGD, WWP2, FBXO30, GNAQ, SLC30A5, TMPRSS2, PNKD, CDC42SE2, FDPS, TMEM150A, TENT5A, DNAJA3, HAGHL, SLC45A4, BTBD3, ARHGAP23, USP48, CPSF3, GRK2, CCDC97, LCOR, HEATR1, TSR3, SEC62, TULP4, PDPK1, CPOX, FGFR4, OAS1, KLK3, GPD1L, HSH2D, CEL, MMP23B, PRR7, FHIP2B, IDI1, UBP1, COA4, OSBPL10, FCHO1, UHMK1, CEP350, COLGALT1, MPZL2, SYNJ2BP, RIGI, BATF, MRS2, CLEC16A, EIF4A2, PARP10, SBK1, VPS45, ATP2B4, RNF43, CBR4, PIP5K1C, ANAPC13, CMC1, KLF9, LYSET, AP3D1, CACFD1, CXCL10, DKK1, IFNL1, BZW2, HINT3, YOD1, RAD23A, KIAA1217, LRSAM1, PDIA5, PIK3C2B, ATN1, CBFB, TMEM248, S100A11, INPP4B, SCARB1, TGM2, ZNF618, ITGA3, CLASP1, HNF1B, ABHD12, GNA11, ANGEL2, FBRS, LPCAT4, BMP4, RALA, UNG, PSAT1, YWHAG, SPTLC3, DAB2, B3GNT3, FAM216A, DHRS7B, MCFD2, USP13, FAM156A, ATF5, SLC9A1, TMEM140, BTG3, ITGB3BP, SCRIB, CRACD, MRPL49, RDH11, ACVR1B, IFNB1, CSTF3, TTC3, FECH, PAK4, SRP72, TPP1, PDPR, DPY19L3, SLC38A12, PNMA1, JUN, IFFO2, ANKRD46, PNN, DCP2, NUCB1, ERP27, RIPOR1, MERTK, RALBP1, COL5A1, ADGRG1, GPX1, TDG, IFI44L, SNX30, ARAF, RBSN, SLC16A3, AVPI1, TMEM64, ZBTB4, PKDCC, SRPRA, SUPT5H, SEC22A, ACLY, ACTG2, FAM86B1, CAPN15, LAMP3, ARL1, NCBP3, IFT56, PLEKHG6, GAMT, BCL9, MX2, IL17RB, RP2, LGALS3BP, AMMECR1, CSRP1, ADIPOR2, MAP3K20, ADGRG6, NAPA, MAF1, PHLDB2, CDIPT, DNAJB12, CAMSAP2, LRFN3, SH3RF2, PTK7, CSRNP1, MT1X, AXL, CBFA2T2, RFWD3, ERLIN2, P4HTM, H3-3B, TRAF7, DYNC1I1, SKA2, EPSTI1, PLEKHA3, SIX5, MAD2L1, DDIT4, TRIP13, LLPH, IRAK4, NIPSNAP2, GCNT2, USP6NL, AGRN, BCL7B, PPP3R1, SH3PXD2B, HMGB3, GRB7, NR5A2, PPP2R1B, JMJD8, RELL1, PPP2R1A, HLA-DMA, MYO1D, TSPAN14, CIC, IGSF9, EXOC5, APOD, JADE1, PHC3, KRT81, PRR15L, MPV17, SMARCC2, POLD2, AKT1S1, MTFMT, WAC, MDC1, DKK4, SNTB1, CYB5R3, OGG1, POM121C, C19orf33, MOSPD3, ETV4, LANCL1, CUEDC2, PI4KB, CMIP, SEH1L, ARPC4, CDCA7, TPRG1L, NELFE, FAM135A, PER2, CLDND1, RAB8B, ECH1, NPTN, TPM4, PSMB8, CTPS2, FGFRL1, ADAM10, SP5, ACSS1, SNRPC, SLC25A22, MFSD8, CCDC86, ZNF783, TERF2, SLC10A7, MRTFA, CALML4, RACGAP1, NKIRAS1, ATP1B1, KIAA0040, DHRS13, EDN1, ABHD3, CANX, CDK18, GIT1, LRCH4, CEMIP, APH1A, FAABTP, TXLNA, LRRC1, FGA, PPM1A, EDC3, CCDC170, RUSC1, CEACAM1, STBD1, EMC10, ERCC2, EGR1, TMTC3, ARHGEF39, MAP4K2, MBTPS2, KLHL28, URM1, SRP14, ATP13A1, GPR162, MAP3K11, PDGFRA, SYPL1, SFXN4, GALNT18, LRP10, CTNNB1, MAP2K1, BAZ1A, DGLUCY, SCML1, MROH6, ACSL5, MYEOV, SERPINB5, TP53I3, OAS2, C1orf53, GOSR2, CCNY, HBEGF, TRIM2, MSMO1, CCNT2, IFI44, TOX3, SIPA1L2, ZFP36L1, PRXL2B, PAGE4, CDCA4, SLCO2B1, CRELD1, RPS6KA5, CERS6, FOXJ2, ELMO2, LARP1, BRCC3, C2orf15, SLC7A8, SP100, LDAH, CDC42BPB, RSAD2, VPS28, TSC22D1, IFI35, ZDHHC6, CYB561D1, EPS8L3, NT5DC1, GAPVD1, GNB1, HSPA4, DSN1, DDX52, GLDC, DDX60, PMM1, GDF15, COPS7B, ANKRD52, LRRC56, SSBP4, PRRC2A, PCGF2, SLC39A6, TJP1, SEC22C, NRP1, FSCN1, RAVER1, HSP90AA1, NASP, PHLDB3, SMARCD1, PPIF, CDC42EP4, RBMS2, PKP4, CARM1, SLC35B4, AP1M1, MYH9, DEF8, ROR1, PPM1B, RHOB, GBF1, AOPEP, PDX1, FZD3, GINS4, VBP1, C9orf40, ATP6V1E1, COMMD1, B4GALT5, TMEM268, CDKL3, SPRTN, OCRL, MYOM1, PSMD12, NPRL3, PIAS2, DMRT1, PIGH, IPPK, LONRF1, PHACTR2, CLDN1, CNOT4, GPR137B, URGCP, HELZ2, WDR77, TRAF4, TSPYL1, LASP1, CDK4, HIPK2, DYNLL2, KDELR2, TTC38, ZNF264, DYRK2, IFITM2, NFATC3, DDX49, HABP2, RAB11FIP1, MAK16, ATG16L1, CRYBG2, FTH1, UBE2E3, NUP155, VASP, KDM5B, ZC3H3, HMGCL, REXO1, DEDD2, RPL13A, STUB1, SWI5, RMI1, XAF1, PIK3R2, IK, SOAT1, MED29, EIF5A, PPM1F, MRPL19, DCUN1D1, TXNDC5, SMAP2, ARID3B, NBPF3, SLC30A6, PAQR8, TSKU, TCF4, MLLT6, COMMD10, PDXK, NMRK1, FAM219B, SH3GL1, CEP72, ZNF280C, PRCC, PPP2R3C, SPG21, NARF, PROM2, SLC4A7, TMEM43, B4GALT3, PTPN3, SLC16A4, OAS3, SLC35B3, FAM177A1, MVD, DRAM1, SGPL1, FGD3, PPP6R1, SLC25A23, MBD1, CYCS, CDR2L, AP1B1, ARHGDIB, UBE2W, OPA3, ZNF609, EMP1, TRMT2B, TK1, TMEM132A, NDST1, HNRNPA0, AGAP3, ATP11C, BCOR, DVL3, NEDD4, GLCCI1, SAMD9, PDIK1L, UBLCP1, ANKRD13C, ANXA1, MICALL1, FGF20, CREB3L3, RPS6KA4, ZDHHC1, RAB26, TESK2, ACTR1A, CARD10, TMC5, TRANK1, HMOX1, BICRA, AIRIM, IL1RN, ZDHHC8, ATP6V0A2, MTHFD2L, MYPOP, MSN, INAVA, H4C14, UBAC2, MAP3K8, IFI27L2, VCPKMT, RBM17, TMEM143, GTPBP3, PNO1, RIMKLB, MCOLN1, CYP2S1, DUSP3, B4GALT4, SHKBP1, FAM222B, PPP1R13L, ATAD2, ZSWIM4, RFC2, MINDY1, TJAP1, SAMD4A, MPRIP, CREBRF, OASL, SLC31A1, NOXO1, NEIL2, KBTBD6, SEMA4F, DNAJB6, TMED7, ABCB6, ZDHHC12, RNF39, MAVS, PRKAA1, ADAM17, RHPN2, IFIH1, BCKDK, ZNF580, KLF4, ELAPOR1, EID2B, GALNT2, NSF, NACC1, PJA1, PLAGL2, GAL3ST4, LRRC8A, EIF5B, GSDMB, IVNS1ABP, GXYLT1, ATP6V0B, ALDOC, RNGTT, CITED2, TMEM69, SLC39A10, VPS37C, STK38L, MBD6, MAP3K1, SHFL, STAT1, GNA13, RASAL2, TAF15, CDC42EP2, HAS3, MAPK3, SIDT2, MTAP, DENND6A, FAM3A, ZNF362, FBXL20, RWDD4, USH1C, TCF3, PPP1R18, SLC45A3, GRAMD1A, IFI27, SAMD4B, SNX15, EVI5L, COPS8, TLK1, CLDN2, CHST14, CDC42EP1, SLC38A7, PTPN11, SRPRB, IFIT2, RPS11, PKM, PBK, TNFRSF1B, GK, SHC1, E2F4, CREG1, PLEKHH1, EEIG1, IGFL2, NFIA, LCLAT1, IQGAP1, SLC9A4, MFAP3, PRKCI, GNPDA1, MVB12B, ELOC, ANXA2, SLC29A4, SLC35A4, CUL5, ATP8B3, TOR1AIP2, PTBP2, PSTPIP2, BTN3A3, UBE2G1, ZNF770, ICE2, F3, SRF, ID3, SPR, PTBP3, BCKDHB, EEF1A1, VKORC1L1, BST2, REEP3, TSPAN9, ATG4B, ID1, LGALS4, RNPEP, HPCAL1, VWA1, TGFBR3, DHDH, DNAJB14, HMGCS1, GLO1, HK2, TMEM187, GHDC, TGFBR2, TTYH3, MAPK1IP1L, PITPNM1, DOLK, PDCD4, TOR4A, TRAK1, DUSP2, TRAM2, UGGT2, CNST, GGACT, HSPA4L, SNCAIP, L1CAM, WDR54, SERINC1, ASF1A, PPP1R12B, C3orf52, IFI6, SNX5, ATF7IP2, WDR37, SP110, RAC2, TCTA, FGG, TNFAIP1, FERMT1, TAF12, TTC31, CKB, MRPS35, MED24, ANXA9, PIWIL2, NAA60, MOB3B, TMEM135, RRM2, DDX60L, PTPRA, TAF10, TUBB4B, CAVIN1, MAPKAPK3, ERICH1, SLC22A5, CCNE2, C4BPB, OSTM1, MLKL, KCNK5, AP2S1, MCCC2, EXOSC4, PCDH7, PLEKHB1, UBASH3B, PCYOX1, FOXJ3, GBP1, PEA15, AZIN1, COBLL1, SH3BP1, PIGC, CAPRIN2, SMAD3, MEF2D, MMP1, TAF6, TLN1, GPR137, TMEM181, PRODH, ERI2, PRR5, CLDN18, CREB3L2, C12orf76, SORBS3, ADD1, PARPBP, PSD3, ETS2, SPRED2, CCNC, MAP2, IFI16, DDAH1, SPINK4, TMEM8B, TRNP1, ISCU, METAP2, GPR180, EEF2KMT, ZSCAN5A, DUSP22, EDAR, LMO4, IFITM3, CXCL11, CCNE1, DICER1, TM4SF1, SRD5A1, GRK5, COX10, TBL1XR1, DTX3, AUNIP, FAM91A1, ISG20, GPX4, PTGS2, E2F3, ADSS1, EHD2, REPS2, ECI2, ORC6, STMN3, LIG3, INSIG1, FAM234A, RASGRP1, POLR3K, SNTB2, ALDH3A2, CXorf38, BMPR2, NLRP7, SORBS2, CCT6A, FAM168B, MIDN, RNF167, TCEA2, SLC44A2, TMEM170A, KRT15, RMDN3, MCTP1, UNC93B1, SPNS1, CCSER2, IFT88, CROT, RABL2B, PPP1R2, FBXL6, MPC1, SLC38A1, FNBP1, RRAS2, PRMT2, DHX33, ANXA3, RNF44, BCL7A, TET1, MRPL11, DERL1, S100PBP, CNN2, GPR137C, TGFBI, TNFRSF10D, SMPX, TCN1, TRIM37, CEBPA, CD44, PLEKHM1, RAC3, LPAR2, MTMR4, ATPSCKMT, DCLRE1A, ENTREP3, FILIP1L, CLASRP, SEC61A1, TMEM139, BTBD7, ZWINT, CHCHD10, MBNL3, RNPS1, NECTIN2, IRX2, ZCCHC3, ALYREF, SNAPC3, UBE2L3, CCDC167, SELENON, PLSCR1, CSF1R, HSPE1, DSTYK, IGF2BP3, S100A10, RB1, MYL9, HSPB8, DCPH1, UCHL5, TPGS2, PHF19, APOA2, NFU1, ZNF512, BCCIP, MT1F, SSH1, CEP170B, G6PD, MAP2K3, RRBP1, PPIP5K1, ABRAXAS2, NUP188, RAD51C, SLC10A3, PCED1B, TMEM50A, AGO2, MTMR2, TTC13, ARL2BP, FXYD4, SYTL3, IFITM1, DENND1B, FPR3, NCKAP5L, ULK3, NFIC, KRT17, ELK3, TRIM44, FAM110B, MTF1, KLC1, ARHGEF16, FHL3, MBD2, CASC3, LRP8, GNL3L, CDK2AP2, APOOL, CHURC1, CABLES2, TFCP2L1, CEMIP2, ME3, MAP1S, PCBD1, RNASE4, ATP6V0D1, CEP78, PLAAT4, KNL1, CENPF, MT2A, PPP1R14B, NCOR2, PRR14, DIAPH1, IQCK, PORCN, MCM2, HLA-A, ARL4A, LY6E, ZBTB9, DOK4, MYH4, ULK1, CANT1, OLR1, LRRFIP1, RAB7A, SLC4A4, PSG11, GALNT12, HOXC6, OXSR1, POLD3, PPARGC1A, RAP1B, TNFRSF19, NIBAN2, PHC2, EPN1, PGM2L1, DPYSL3, CHPT1, EIF2A, SMAGP, PEDS1-UBE2V1, RBBP9, S100A4, ATP6V0A1, CABIN1, LAMC2, SQLE

Column: 41388_2020_1579_MOESM5_ESM.xlsx-mir-875-5p_vs_negative_control-Gene_Symbol
Caption: to comprehensively unravel differentially expressed genes after NOTCH3 knockdown or miR-491-5p/miR-875-5p overexpression (Supplementary Table **S4**)  Supplementary Table S4
Genes (430): SPINK4, ACVR2A, CDK2AP2, RETREG1, ERLIN2, MPZL2, OAS2, MKRN3, TENT5C, GNB1, BTBD7, PHLDB2, SLC25A44, ZBTB4, UBE2L6, XAF1, ABCA1, ARCN1, SWI5, SCAMP1, RHOBTB3, TMEM41B, TRIR, ACLY, IFI35, PRKDC, NHLRC3, OSGEP, PRR11, OSBPL9, ARRDC4, BLCAP, RIGI, KLF9, MTMR4, CCNY, SLC11A2, DNAJC24, SYT15, TMEM181, SRP72, ATP2C1, CRLF3, PCYOX1, STAT1, PRSS12, TMEM59, AHNAK, MAP3K2, GLIPR2, ING4, IFI44L, RAB11FIP1, LRP8, MAP4K2, OAS1, SLC26A2, CELSR2, NHP2, MAPK1IP1L, CAPRIN1, SGCB, NFE2L3, SUN1, SOX21, ERO1A, KLF2, CDC14B, MYEOV, GPR162, BTF3L4, PTBP2, APH1A, C2orf15, LIMS1, NPTN, ZBTB9, CDK19, ARID5B, ESAM, LRRC58, E2F5, PRPH, CYTH3, CCL5, RELL1, REV1, UBE2E3, NOTCH3, PCLAF, CXCL10, SP110, HNRNPR, DHX33, SBK1, GRHL3, EIF4EBP2, PSG4, MED20, SH3D19, CDC42EP5, TMEM123, IL1R2, CSNK1A1, MAP2K1, EXT2, DDX60L, KDELR2, RB1, C19orf12, FECH, PIGN, CCDC112, SLC4A4, IFIT1, BAIAP2L2, ROR1, CPOX, POLR2A, FSTL3, PRRC2B, VPS54, TMEM248, ZNF134, RGS5, SERINC1, GNB5, DEGS1, SMIM8, GALC, ESRRG, IGSF9, PTPRR, GAL3ST4, RNASE4, ENPP4, ZNF146, ATP1B1, BTG3, JADE3, ISG20, FGF20, PTPRO, TBC1D9, SYPL1, TMEM208, UBE2O, NOTCH1, EXOC2, ETF1, PPP3R1, PKD2, PLAAT4, DICER1, HSP90AA1, DSTYK, AQP11, SLC35A1, RNF19A, HK2, CXCL1, LRRC49, RNF128, ELL2, MIEF1, NFYA, ANO1, ERI1, CXCL11, SPECC1L, ITGA6, YOD1, HIPK2, REEP5, PEDS1-UBE2V1, EIF2A, SLC49A4, LLPH, DDX60, IFNL1, CDH10, GCH1, CHN2, HNF1B, COMMD10, PAQR8, RTCA, ANXA7, CREB3L3, MLEC, GPR137B, MACF1, CEP350, RIMOC1, MALL, RHOB, ST3GAL5, UBASH3B, AKAP11, KLHL2, AMMECR1, MMP1, PMM2, HPCAL1, RFC1, USF2, ZSCAN31, BLOC1S5, NRP1, WSB2, NECTIN2, QSOX2, TMED5, PLEKHA2, HSPE1, SGPL1, S100A4, CPT1C, DYRK2, C1orf210, ID3, VKORC1L1, TXN2, MAPK1, PELI2, METAP2, CPA4, DHX58, RGL1, DYNC1H1, GALNT4, HSPA4L, OLR1, PDIA5, NUFIP2, TGOLN2, MTAP, ARPC4, HNRNPH3, SEC24D, RALGPS1, GLCE, MBD1, RAB11FIP2, LAMP3, ASAP3, TXLNA, TOR1AIP2, MSL3, TJP1, ERLIN1, LIPA, RAB8B, TAF5, FGA, AEN, FRMD6, PLPBP, NHSL3, SENP2, CSRP2, ATP6V1C1, DPY19L3, KLC1, CLCN3, FBXO33, PGAP4, IFI44, BMPR2, SPTSSA, RPIA, SLC7A6, HNRNPM, RP2, TMX1, ISG15, TXNRD1, NDRG4, ETS2, IFNB1, PDLIM7, KLF6, SNRPC, MCM4, RBSN, RERG, LONRF1, PLPP6, AFAP1L2, SH3RF1, ESYT2, SP100, NREP, GULP1, ACSM3, CEP41, ICMT, PAQR3, RAP1B, RAD23B, IRF2BP2, RIMKLB, CNOT6, STAT3, CYP2S1, TTPAL, STBD1, TP53BP2, SECISBP2L, MTMR1, SLC35B3, CRIPT, PRSS23, GCLM, RNF38, MARF1, EFCAB14, LIMA1, PITHD1, SLC40A1, CHURC1, RAB22A, GSDMB, UBLCP1, IKBIP, GRK5, CEMIP2, RO60, EDAR, CITED2, BCL2L15, CHORDC1, RDH11, DHDH, PJA1, TRIM2, EI24, DKK4, CCP110, RPS6KA2, IFIT2, ID1, KIF14, MMD, HNRNPU, SEMA4F, TBC1D19, NCAPD2, ZNF74, OXSR1, PARPBP, IFI6, TRAK1, ZNF512, MRPS27, ADAM17, PDPK1, ID2, HABP2, ABAT, DMXL2, NUP35, PRRC2C, ARHGEF7, AMHR2, MRAP2, ZNF280C, ARAP3, PPFIBP1, MT2A, LCLAT1, NARF, PPAT, LANCL1, DDX50, MAP3K7, PRDM1, CDCA7, POGLUT3, NCBP1, NSF, GCA, ARL8B, WWC3, SPIN4, DDAH1, OSBPL8, ATP2A2, DRAM1, MRGBP, NT5DC1, PNMA1, OASL, BST2, SLC2A1, TMEM135, ISCU, ZFP91, SIPA1L2, MX2, CYB5R4, AFMID, SNX5, CTNNB1, SPTLC1, UBE2G1, GXYLT1, PRNP, PPM1B, GGA1, C12orf76, TSPYL4, PGC, KLF4, SCYL2, MARCHF5, SFXN4, SOCS4, IFI16, WDR82, PCDH7, AKTIP, HCCS, IFIT3, ANKRD13A, YWHAG, FAM3C, RBM12, CASD1, BRWD1
